Gene lists read by software from the paper's tables and supplementary files (Rummagene). Names were converted to human gene symbols, whatever the organism studied; row order is not kept.

Genes (37): ABCC12, ABCC3, ABCC4, ABCC5, ABCG2, CES1, CYP1A1, CYP1A2, CYP1B1, CYP2A6, CYP2C18, CYP2C19, CYP2C8, CYP2C9, CYP2D6, CYP2E1, CYP2J2, CYP2R1, CYP2S1, CYP2W1, CYP3A4, CYP3A43, CYP3A7, FMO2, SLC15A1, SLC15A2, SLC22A4, SLC22A5, SLC47A1, SLC6A4, SLCO1A2, SLCO1B3, SLCO2A1, SLCO2B1, SLCO3A1, SLCO4A1, SLCO4C1
Column: ijms-25-04671.nxml-Table_1-Unnamed_0

Genes (47): ABCB1, ABCC1, ABCC10, ABCC11, ABCC12, ABCC2, ABCC3, ABCC4, ABCC5, ABCC6, ABCG2, CES1, CYP1A1, CYP1A2, CYP1B1, CYP2A13, CYP2A6, CYP2C18, CYP2C19, CYP2C8, CYP2C9, CYP2D6, CYP2E1, CYP2F1, CYP2J2, CYP2R1, CYP2S1, CYP2W1, CYP3A4, CYP3A43, CYP3A5, CYP3A7, CYP4B1, SLC22A1, SLC22A2, SLC22A3, SLC22A4, SLC22A5, SLC47A1, SLC6A4, SLCO1A2, SLCO1B3, SLCO2A1, SLCO2B1, SLCO3A1, SLCO4A1, SLCO4C1
Column: ijms-25-04671.nxml-Table_1-Gene

Paper: PMC11083391
